Source: Rummagene, which extracts columns of genes from supplementary tables. Genes are given as human symbols even where the study used another organism, and not in the table's order.

Genes (8): IL17A, IL6, IL18, NCAM1, ICAM1, CD8A, CD4, IL10
Column: mmc1.docx-0-Antibody

Genes (9): IL17A, IL6, CD4, CD8A, IL10, FOXP3, ICAM1, NCAM1, IL18
Column: mmc1.docx-1-Primary_antibody

Paper: PMC10964360
